Paper: PMC10217880
Gene lists read by software from the paper's tables and supplementary files (Rummagene). Names were converted to human gene symbols, whatever the organism studied; row order is not kept.

Column: genes-14-01104.nxml--Symbol
Caption: in the proposed study contain 672 mutations related to 45 different cholangiocarcinoma genes. In **Table 2**  Genes involved in cholangiocarcinoma and mutationsSF3B1LRP1BIDH2TGFBR2ARPCDH17FBXW7GNASKDM6APIK3R1CDH11TRRAPBCORFGFR2CLTCKEAP1NCOR1ARAFKMT2DEXT2MAP2K4BIRC6
Genes (23): APC, ARID1A, ARID2, ATM, BAP1, CDKN2A, ELF3, EPHA2, ERBB2, ERBB3, IDH1, KMT2C, KRAS, NF1, NRAS, PBRM1, PIK3CA, PTEN, RBM10, RNF43, SMAD4, STK11, TP53

Column: genes-14-01104.nxml--Symbol_1
Genes (22): AR, ARAF, BCOR, BIRC6, CDH11, CLTC, EXT2, FBXW7, FGFR2, GNAS, IDH2, KDM6A, KEAP1, KMT2D, LRP1B, MAP2K4, NCOR1, PCDH17, PIK3R1, SF3B1, TGFBR2, TRRAP
